Source: Rummagene, which extracts columns of genes from supplementary tables. Genes are given as human symbols even where the study used another organism, and not in the table's order.

Genes (1756): CEP152, TSC22D2, IZUMO4, PHF6, PIBF1, ACTR3C, UPRT, RIPOR1, ZNF594, RTN4RL2, C1orf21, FAM161B, ARHGDIG, ARSJ, WSCD2, ATP5MJ, PDGFD, TSC22D4, MRS2, LRIF1, EIF3C, ANXA7, SEL1L3, RBM38, ZC3H12B, ATAD3B, GNPDA1, FAT1, RPP21, TAF1L, GSTT2, POLQ, GRIN1, WBP11, SEPTIN3, STK17A, DHFR, ZNF385B, SLC29A3, GABRB1, HHIPL1, KIAA2012, NAA40, BORCS7, ZNF841, NBPF19, ADAM9, KCNAB1, NXPH4, LRRC23, TRIM17, CHKA, HERC2, CAMLG, REEP5, TLCD5, METTL8, TSC22D1, PNPLA2, KCNJ8, AP5M1, APBA1, EXOC6B, SLC25A27, NAA30, INTS2, SHH, STARD13, SLC11A2, CEP126, PLPP4, RAB23, G3BP2, GPR156, DEPDC4, SLC25A23, BAALC, ATAD3C, JAM2, FAM76B, CEPT1, HIC1, NUTM2A, DGCR8, PCSK1N, CHPF2, RAB6C, LONRF1, UTP14A, RHBDD1, TAP2, DACH2, KIF13B, PABPC1L2A, RAB6B, SH3BGRL2, LARP4B, IRF8, RTL8B, USP49, CHERP, SCG3, NCBP3, RICTOR, ZC3H11A, PRKAG2, GCH1, MCRIP1, EFHC2, TFAM, PFKFB3, MIS18A, SULF2, THRB, CRY1, GPR162, TNFSF4, UGP2, SYT7, PBX3, DYRK2, TMEM134, GFRA1, PCED1B, ABHD15, ASB7, ARID3C, CPAMD8, PLAAT3, DDX42, CHRNB1, NICN1, SUGP1, F7, CCDC97, LHX2, TSHZ2, RELN, RBKS, TOLLIP, MYO6, RFX3, PASK, EPHA3, MAP3K5, NOL4, CHAC2, PRKAR2B, VPS39, DDX17, NDUFB4, KDM1A, RTL1, CDK5R1, IL1RAPL2, ZBTB41, CHRD, CBY1, SYT14, GFER, MUC20, CERT1, ZNF550, UBE2J2, SESTD1, CCNA1, ATG4B, CYP46A1, RAMP1, ARHGAP17, PELP1, KIAA1586, RSPO4, POLDIP3, STOML1, KCNH5, RUNDC1, CIPC, CIC, VPS41, ACYP1, MIDN, LYST, GNE, TRPM3, LRRTM4, KCNH2, ECM1, PDE6D, ZMAT2, LSM5, CCDC177, RAB39B, KANSL3, ARIH2, GPR22, QTRT2, HERC3, CRYZ, IER5L, TTBK2, POP1, SPRYD3, PUM2, CCDC88B, ZNF430, PXDC1, SELENOI, DDX27, ZNG1A, SPR, SZRD1, CPNE6, RCSD1, BLTP3B, MMGT1, CTNNB1, HSPA4, SIRPA, EIF5B, PCDHGB1, USP46, DENND4A, PPP4R4, HSPBAP1, OTUD6B, C2orf69, MTREX, GPRIN1, TADA2A, HSF2, GFM1, STX16, PRKD1, ZNF135, TRIT1, REPS2, RNF6, AP2A2, AP3M1, CDKN3, NEXMIF, RCOR1, STRN4, CYB561, RPL17-C18orf32, PTHLH, GGN, SAMD9, GNAQ, FLOT1, INSYN1, ASPSCR1, MYRIP, PEDS1, PDK2, PLEKHG2, KLHL11, OGG1, PHOSPHO1, FGFR3, TFR2, METTL2B, ZNF800, EAF2, SMO, SORCS2, PAF1, CCDC102B, FAIM2, COL11A1, ABCG8, POLD1, POU3F3, SOX4, NTN4, OXTR, EPM2AIP1, PIERCE2, MRPL27, MOXD1, COL22A1, UBE2W, CLUH, KATNA1, TMEM108, SNRPD3, TMEM255B, TTI2, NIN, ZNF654, SIAH1, KCTD2, MED13, ADTRP, RAB5C, GAL3ST3, SLC29A4, SFSWAP, SWSAP1, FIBCD1, FBXO32, NGFR, DPP9, MGST2, PSIP1, KLHDC10, FBXW5, OLFM3, PRADC1, SSBP4, BUD13, ZNF629, USP31, SLC4A10, BAG1, CNBP, PLD6, RGS14, KDM5A, PREX2, HEXA, ZFAND1, PROKR2, CTC1, NRP1, MBP, PTCH2, NET1, KCNA5, CABLES1, HECTD1, SNRPA, CACNB2, B3GNT5, TANK, SLC39A14, CNTN4, PNRC1, SLC15A4, CREBRF, PAIP1, GJB6, PABPC1L, OMG, PRDM5, ANTXR1, ZNF616, LAMA5, RASL10A, SNX19, COL19A1, EEF1AKMT2, ZBED11, ARMCX4, SLC1A2, ITM2C, PRELID3A, SULT1A4, SCG2, DDX24, GRB10, GLS, SLITRK4, RIMBP2, BCL2L2-PABPN1, EHD2, SEMA6A, ABCC10, FBXO34, ABCB9, VOPP1, ZMYND8, TOR3A, CCDC85C, ASMTL, LMBR1, PAPPA, SFT2D1, PNKP, OLFML2B, CHCHD3, EMID1, MTHFS, TFDP1, HEATR6, PLXNB2, SESN1, GNPAT, ZNF34, SLC35B1, IDH1, DAP, ZFAND6, FAM174C, ZFHX3, RASD2, PES1, MBNL2, LOXL1, VSTM2A, CPLX3, TRMT10B, SECISBP2, RNASEH1, MPP3, SLC38A8, SVIP, SH3GL2, CCT4, BCHE, CYP27A1, NNAT, TMEM175, RNF128, SAMD14, GSTM4, PPFIA3, ACAP2, NCBP2, PCP4L1, MCM7, ZNF264, IL36R, FAM53A, PAICS, PDE3B, CREM, HNRNPR, TMEM130, SFRP2, SEC24A, SLC24A1, AIMP2, SLC38A3, N4BP1, RHBDD3, RAB6A, GRM3, NUP188, DDI2, INTS1, LIPH, NTRK2, SEC22B, OBSCN, EIF4E3, OGA, BET1, TRUB2, KPNA4, ZFP90, RAB11FIP2, LMO3, SC5D, CCNL1, RAD21, SEC24C, SIPA1L3, TESK2, HIP1R, WDR19, ZNF827, LRCH4, IBTK, ST8SIA2, ACVR1B, SLX1A, CACNA1D, DMXL1, ITM2B, GSPT1, FOXRED2, KLK7, KCTD16, RLIM, SLC16A1, RIN1, RAB29, SOWAHA, ENGASE, CLCN6, ZNF92, ZDHHC11B, HSD17B4, HDGFL1, DDX19A, C10orf143, FAM151B, OAS1, TFRC, NLGN4Y, RAB17, SPATA33, APOL1, MAN1B1, MIIP, TBC1D9B, TMEM178A, FYRD1, DUSP23, IL10RB, FEM1B, BMPR2, DDX6, RTL8A, PPP1R37, ZNF484, C20orf204, PCDHGA7, MMS19, DNAH9, DLG5, DUSP15, DDX39B, AGAP6, NBR1, GOPC, AKAP13, DNAJB6, KCTD20, RAB2B, SLBP, LYAR, INTS9, PLEKHM2, IQSEC2, INO80E, PITPNM3, DZIP1L, CD55, ZNF567, ALDH5A1, SERTM1, DNMT3A, RSF1, ZNF569, FAAH, ZNF578, DLC1, RPL7A, IGFN1, MGLL, CNKSR2, TPCN2, GANAB, ERV3-1, ABHD8, WIF1, AZGP1, CHRNA4, SUPT3H, TNIP1, LRRN4, ANKMY2, SARNP, CELSR1, JAG2, LONRF2, ARPIN, KCNG3, ST13, NQO2, SORT1, ZNF76, PRELID2, ZNF888, PIP5K1B, MBTPS2, TECR, SMURF1, ZNF681, KDM3A, ZIK1, HYAL1, CABYR, RAPGEFL1, MOSPD1, STMN2, SYN1, FBXL16, SYF2, ARHGEF9, PLXND1, GPSM3, SYNDIG1L, CA13, FMO5, NCEH1, NDEL1, TMEM208, MNAT1, DNAH12, ZNF81, MEF2D, MAP10, FUT1, NBAS, CHRNB3, CDC42EP3, KCNN3, NNT, INTS6, ADAM19, PRICKLE1, WDTC1, FLYWCH2, GLMN, TM6SF1, HSPB8, TCTN2, DAPK2, BAZ2B, COL4A3, EPS15L1, SH3PXD2A, KLF4, CLMN, MEF2C, LGMN, SCN3A, STX10, ANKMY1, GRIK5, GBE1, NLGN4X, CABLES2, MLEC, NTNG2, KDM5D, PRRC2B, KRABD5, ITGA11, JMJD7-PLA2G4B, KIAA1217, TNPO3, ASAP1, SFT2D3, AK3, GXYLT1, LAMA2, UFD1, LTB4R, PILRB, ATXN7, MEMO1, MAPK1IP1L, CEP164, CDKN2AIP, SST, INSM2, TNFAIP2, KCNC4, ITGA3, TAX1BP3, FLG, TTC6, AKR1E2, PIAS3, ZNF155, STEAP2, CBFB, PLA2G7, ANKHD1, DYNLL1, NDST3, ABL2, TAF7, SORBS1, ZNF580, DLL3, MYO18B, GALR1, EFHD2, PTP4A2, PARN, PTPMT1, RNF138, CAV2, ZBTB25, DYNC2I1, NUDCD2, GCFC2, HYOU1, ANKRD13C, ZNF385A, FOXP3, MOCS2, ARL2, FAM20B, SERINC1, USP9X, HLA-C, PRRX1, POTEJ, EPHB3, RSPH4A, HECTD3, MYO18A, COX7A2L, SPAG4, UCKL1, TK2, PLEKHA2, NCDN, CLIC2, IGDCC4, CHST10, CPED1, SLC16A13, DNAJB12, PHF5A, OAS2, PCDH11X, KLHDC4, HSPA1A, MTF2, FSD1L, GPR37L1, LINGO2, OLR1, KCNA6, ANKRD13D, SMYD2, ZNF383, GUCY1A2, RHOA, PDS5B, DNAJC6, DKK2, RPSA2, BANP, KIAA1671, DTWD2, PCDHGB6, FUT8, SARAF, KIAA1958, IL17REL, OSTM1, FAM120A, DPYD, MYZAP, MKX, WDR45B, PNMA2, NDUFS3, SPATC1L, SOAT1, MLYCD, ARFRP1, PTPRB, NFKBID, ENPP6, RPL6, KCTD11, TPX2, CARNMT1, RGS12, TSPAN5, DPP7, TMEFF1, KDM4C, GOLGA1, LRRC34, CCDC6, C2CD3, LURAP1, PHLDB2, LSAMP, CHRFAM7A, PCDHAC2, TNFSF13B, MTCH1, CBX6, ZNF573, SLCO2A1, RPS6KB2, RAB33B, RBMS1, ZNF334, TMEM248, MROH8, TCAF1, PDAP1, KICS2, FBRSL1, RACGAP1, GAR1, LTO1, PINX1, HSPH1, STAT1, PPM1L, POMGNT2, GYG2, FAHD2A, SEMA3A, RBM15B, MDP1, IFIT5, LNX2, C17orf67, KIF4B, PNPLA7, FSTL1, MPZL1, DHX58, IGSF10, ZNF185, SLC9A1, FAM178B, PCNP, GRIP2, PLEKHA1, RHOV, ZFYVE21, RSBN1, KIT, BCL11B, TEX15, MRPL41, MOK, ZNF821, CETN2, CNTNAP3C, HUWE1, IMPA1, CCDC159, HTR1B, CSRNP1, ZNF519, C14orf132, HLTF, ACADVL, H3C1, MT1G, TRIM58, TMSB15C, VWC2L, RPL35A, NIPSNAP3B, RWDD2A, ZFTA, SHMT1, ARPC5, IQCJ, CNTRL, CUTA, C1orf115, ACTR5, SKAP2, NPHP4, ARK2N, LCAT, NARF, MARK4, PIP4K2C, DCTN5, ING4, UBQLN1, PCMTD1, KRT17, FAAP24, PCYOX1, PMPCB, CACNG5, NOAZFP, CALM1, CYREN, CDKL1, RAB22A, ATP8B4, NOP16, SLC2A9, TVP23C-CDRT4, GABRB3, COQ4, EXOC2, TNK2, FAN1, GIGYF2, BCO1, GLIS3, NAPB, YTHDC2, FMNL2, GPS2, BGN, ERCC5, ARL5A, ZFP69B, LRFN3, ZNF254, AMDHD2, RASSF5, RGS5, IGSF9B, SLC39A11, ZBTB47, SCAND3, C11orf98, PSAP, WNT4, ZYG11B, TMEM209, OGT, EHBP1L1, GPR161, ARHGAP25, NUP58, LINS1, FKBP5, CACYBP, PSMD6, FLT4, LUC7L3, RECQL5, ZNF212, GPR83, DDX51, EDIL3, API5, CCDC12, UBASH3B, MIMS2, SLC10A4, ARPIN-AP3S2, DENND11, GSTM3, TMEM63C, SNF8, TRNAU1AP, HYI, POC1B, SLC9A7, MYH14, USE1, AOAH, DDB2, SPINDOC, NAT9, NDUFB9, GRIN2B, CHD4, ZNF431, KY, TTC12, HSPA4L, MINK1, ACY1, APPL1, RINL, LRRC8D, ANKRD49, AKAP3, HHATL, YIF1A, GPD1L, CUL4B, ACO2, HNMT, ZDHHC23, TPRKB, RASSF3, ATP8B2, ANKRD11, SEMA5A, ZNF451, EMG1, MTAP, MRNIP, AKAP17A, ALG10, AGBL1, MEX3B, PWWP4, DDOST, RUFY3, GCKR, NUDT10, PPAT, CNN1, ATRAID, SIAH2, INPP5F, TBC1D5, INTS4, PCDHB11, NOTCH2NLC, SLC16A2, PON2, RBBP7, CACUL1, SYN3, RND3, NSF, FIGNL1, FRYL, PGBD5, SNRPB, CLVS2, ZGPAT, ZBTB7C, LENG8, RPS24, NAA20, WDHD1, CREB3L3, RAD51AP1, AKTIP, TNIK, DCAF12, ENDOD1, SRCIN1, RORA, CREB3L1, ERC2, TSPAN33, L1CAM, LIG3, MAP4K4, ZNF582, AKAP11, CADM3, FAM91A1, DRAM2, MTNAP1, RFX5, COA4, B3GALT1, SH3GL1, SMARCA1, SRSF9, DPP8, JAKMIP1, S1PR3, SPIN1, C16orf46, BMAL1, CNST, DYNC1H1, HIVEP1, TOP3B, APH1B, CCKBR, SMYD1, PLK4, TPGS1, SNRPF, SAP30, DUSP8, DNAAF8, MYH4, RXFP1, TUBE1, PCDHAC1, LRRK1, UNC45A, FAM50A, RAB5B, MROH1, PLCB3, LTV1, PAQR9, MTX3, SNRNP70, H2AC21, KLF5, PDGFB, ZNF195, TLE5, PRDM15, IGSF22, NETO1, RRP12, ST7, MAPK6, SAXO6, USF2, EXO5, EVI5L, TMEM65, POSTN, BRME1, FBXL6, PIGY, WNK1, TULP4, SUDS3, SFXN5, ACOT13, DSCAML1, ANO4, HERC4, TMEM11, COL16A1, THOC6, BACH2, P2RY11, ATOH7, RAE1, TKFC, SARDH, KCNC2, ZBTB10, SACK1D, FAM163B, PAQR6, CMBL, CNOT6, NCAPG2, LRP12, CA5B, PMF1-BGLAP, SPTLC2, MYH7, PNCK, MAN1C1, CASP6, GJC2, SLC6A13, SUV39H2, EFR3A, JUNB, ZNF695, HERC1, PBX4, ATG7, BCL9, CRHBP, SACS, RASL11B, MAFB, IL17D, NR2C1, TPMT, ARVCF, XPO7, FAM220A, USP27X, YLPM1, MKRN1, EFCAB11, RBP4, FAM163A, BCL2L11, MED23, LAMP2, STAU1, KCNK3, VWA2, PDZD7, UBL3, KCNMB4, TMEM184B, PRKCQ, CAPN15, GALC, LYPD5, TMEM230, RPA2, RFK, GNG10, MCM2, HCRTR2, CHRNE, RBM28, PURG, SHANK3, RADX, ASTN2, NOXA1, CDH19, CLN3, MPND, CDH26, H2AX, GNAL, TRABD2A, MOBP, DCDC2, CATSPERZ, PLCH2, GARIN1A, JPT2, GDPD5, ANXA11, CPLANE2, YJEFN3, ZDHHC20, ENY2, TECTA, METTL14, CAV1, LDLR, JPH4, QARS1, DAAM2, ANKRD18B, ADAR, MED18, AP3B2, ERCC6, ASB2, RUNDC3B, NKD2, CTU1, FGF13, CDKN1B, FAM76A, FAM168B, KPNA6, EIF4B, PYURF, C4orf50, WHR1, NDUFA9, TMEM240, NXPH2, IGSF11, WBP4, SRPK3, GALNT17, PRRG1, MFGE8, ADAD2, PTPRA, NCAPD3, FANCC, ZNF407, PLCB4, MBNL1, TRAPPC12, ZNF624, PFDN6, CCDC88A, SGPP2, PTPRO, OST4, ZNF385D, LRRTM1, SDK2, CCN1, DPYSL2, TMOD2, UBE2Z, DNA2, LOC102724159, ZNF354B, SSC5D, SLC17A5, KCNG1, FAM89A, PALS2, SGSM3, PHKB, HTR1A, CPNE5, ANKRD37, IER2, CEBPA, GRK3, ZNF717, CA14, OSBPL3, FGD6, RIMBP3B, AMZ1, PLEKHH1, VAMP4, PARP1, MAGI1, NAT16, SLC39A7, OSGIN2, MRPL9, TTC22, RPS6KA6, DNAJA1, PKIB, TMEM121, CSNK2B, ALDH3A2, ATG14, ZMAT1, BTBD3, RPL19, MTMR6, TRPV6, ZNRD2, ACE, CWF19L2, NAV3, THAP3, ZNF771, GNPDA2, FAM133A, SCN3B, ISLR2, LCN15, PNMA8A, TP53INP1, WDR24, UNC5C, HRK, TENM4, CACNA1E, DENND2B, PRR16, KAZN, UBXN2B, NCKAP1, GUSB, CNOT12, RNF115, DIABLO, CD82, WSB1, STKLD1, DTNBP1, TMEM237, ABCA1, MAGI2, KLHL36, PRRG3, CSRNP3, WAC, NRARP, ASXL3, FRMPD4, ACOX1, USP9Y, YWHAH, ZNF653, PAQR8, NOM1, PABPN1, PLEKHG5, POU3F4, TPBG, SBDS, CCDC3, TRAM1, RPL15, SEL1L, ROBO1, BRPF3, ULK4, KHSRP, AQP3, ADIPOR1, ZNF836, COL5A2, FAAP100, TPRG1L, MAPRE2, LDB3, ERAP1, KIAA1614, WDR97, GRB2, LYPD8, MTG2, C2, IAH1, ZNF891, FGFR1OP2, TBCEL, RGMB, ATG4C, CPSF6, LEMD2, CNKSR3, PCDHGB3, FBXO36, CFAP20, TMED8, TMEM234, NCKIPSD, TACC2, P3H4, ACTRT3, TCIM, PCDHGA3, PTPRK, TSC22D3, UTP15, NXPH3, BAG4, AMPH, TGFBR1, XBP1, ZC4H2, TMC3, CAMK1, SEMA3F, TBC1D16, UBQLN2, SRSF11, NHSL3, MTHFD1, TBPL1, ZNRF1, LRRC7, OGFR, ZNF609, NCAPD2, GCC1, NCAN, CELF2, CYP4F11, LSG1, CTSS, SLC25A16, LHX6, ARHGEF7, DDN, CFAP52, CFDP1, LY6H, CACNA2D2, PPP1R9A, HBA1, EVL, OGDH, APOB, ARHGAP19, CES2, UTP20, SLC1A4, TUBGCP6, DYSF, RAB9A, GPR150, GREB1, SAYSD1, EIF2AK2, IRF2, SLCO4C1, ZNF804A, PSEN2, ITIH5, TMEM106A, ABHD14A, SLC44A1, IMPDH1, ZNF493, PCDHB7, THBS3, ATP6V1C2, GLRA3, PLCG2, ANKRD34C, OPCML, ZNF10, ARNT2, COMMD3, REXO4, TMTC4, LRRC61, MITD1, CBX5, CXXC5, SLFN5, PCGF5, ENDOG, MRFAP1L2, SCGB2B2, CLOCK, P3H2, BAIAP3, SH3RF1, ADAMTS3, ATP7B, ORMDL3, CHST12, FSTL5, UPF3B, ARRDC1, TMEM184C, NEB, NUP50, ASRGL1, CYFIP2, SLC41A3, GAD2, SMCO4, NIM1K, MIER1, ZNF555, CENPS-CORT, TIMM44, ELFN1, MAPK14, XPOT, RPS6KA4, KARS1, ZFAND2B, OVOL2, ZBTB1, COL6A1, AFAP1, POLR1C, FLAD1, TMEM41B, GINS4, ASPHD2, MRC2, PARP2, TENM2, CHN2, WDR36, PCGF3, TMLHE, TNRC18, C8orf48, PSME1, GNL2, PLEC, CDK11B, RASA3, CDK10, ACKR1, STAT2, CLMP, SALL3, STX5, RALGAPA2, ZFPM2, LNPEP, SLC10A5, NEGR1, SEC14L1, PRKAA1, ARL6IP1, AMIGO3, CALHM2, TLK1, ATP1B3, NRXN1, HSPA14, KRCC1, AZIN2, C6orf62, AMPD3, CA3, RBM19, DDIT4, R3HCC1, TGFBR3L, PPM1E, NELL2, CAMKV, MTUS1, DRD5, TXNDC16, LRRC10B, ATP13A4, RASL11A, DNAJB11, SNTA1, KCNAB3, KCNIP2, SIX4, SH3GL3, LYSMD4, FADD, UAP1, ZC3H14, ADCY8, ZNF792, AK9, ZNF154, TMEM62, CDH18, NCOA7, RBM4B, ATG13, PTCHD4, CPT1A, CEP162, ADAMTS17, CMTM5, EXT1, TRAF5, SUPT6H, PNPLA6, OR2W3, PGRMC1, THNSL2, SHQ1, SRF, GNA15, BEX3, ZCRB1, TAF2, CEP57, NAV2, COPS2, FAT2, LRRC57, LIX1L, ALMS1, TRIM73, SNX7, MARCHF1, RIOX2, GPRC5C, FBXO5, INTS6L, TAPT1, RBM5, SUSD1, AGMAT, SPEG, FOXO3B, PHAF1, ZMYM6, ZNF219, PSMC1, NASP, RTCB, PPP4R1, WDR11, CDH2, TOMM70, MAP3K11, TMEM81, SLC25A17, EPHB2, CYP2D6, UBQLN4, SAMM50, SDHC, CSTF2T, ACSS1, ZSCAN18, USP11, KCNS3, SPTAN1, SYNE3, ALPK3, TTF1, NAXD, ACIN1, NKAIN1, ABCC3, CIP2A, FRMD5, WWC1, TBCD, TDRKH, RAB43, FILIP1L, RABGAP1L, GFOD1, SNX3, EEPD1, ZBTB49, LDB1, ADGRA2, CARD11, GRPEL2, CLEC16A, CCDC85A, BICD1, SH2D3C, COL9A2, CALHM1, HBQ1, GYS1, KMT2B, SH3BP1, CDS2, ZNF628, GOLGA8O, MAGED1, FAM194C, COL5A3, RASEF, FKRP, RCVRN, ATP2A1, HSP90AB1, CHRM2, MYO19, TUBA1B, TPST1, G3BP1, DDX60L, CYTH2, ADORA2A, DUSP11, FUNDC2, ZNF677, CHST2, DNAJB14, PGAP2, BTN3A1, UBE2D3, ITCH, ZSWIM7, TBC1D9, PPID, MDC1, AIF1, MTERF1, NOVA2, PTEN, LOC102724023, GALM, HS3ST2, LCN12, CDC14B, KAT14, DNAJC14, CCND1, ANKRD42, AURKAIP1, FHIP2B, TARDBP, ZFP82, CCDC191, RAB24, FBXW9, DIDO1, COL9A1, TMEM268, FAM229B, MYH3, RPRM, E4F1, ALPL, H4C16, PHLDA2, IGFBP4, TMEM254, BAD, HMGB3, PICALM, GPR146, PIGK, HPCAL1, ARFGEF2, SYT4, NDUFA1, KIAA1191, EXOSC10, FBXO44, SPMIP5, TCF7L1, SHOC2, GOLGA6L9, ABHD2, EARS2
Column: 40478_2024_1891_MOESM3_ESM.xlsx-L5_unique_and_div-Accession

Genes (1768): NXPH4, STX10, LCAT, EEF1AKMT2, CDH26, RPL6, MAP3K5, SGPP2, SLC25A27, FGFR1OP2, RBM15B, RAB33B, FAM161B, SLC41A3, CHRFAM7A, NOAZFP, ITCH, ANXA11, SLC10A5, CACYBP, CETN2, DDOST, USP27X, PARN, N4BP1, SWSAP1, COL5A2, ZNF334, NPIPB3, ZNF582, MKRN1, FRYL, FAM76A, OGDH, ATG14, SH3GL2, KCNAB1, TOLLIP, CLVS2, OGT, LRFN3, TFAM, ARL6IP1, RTL8B, KRABD5, LAMA5, DGCR8, LCN12, HSPA14, CCN1, KAT14, NTRK2, PRKAR2B, WDR24, AGBL1, HTR1A, IAH1, NCKAP1, WNT4, H2AC21, NOP16, LSM5, HEATR6, ATP8B2, NOVA2, IRF2, ADAM19, RWDD2A, LRIF1, KIF4B, COL9A2, JAM2, PRRG1, HBQ1, TAF2, DIDO1, KDM3A, TBC1D5, SDHC, ARFGEF2, PCGF3, TPGS1, DYNC2I1, EVL, GPRIN1, HRK, C2, PDZD7, PRADC1, CALHM2, TRMT10B, PBX3, SESN1, MCM7, GRIK5, COL9A1, LEMD2, CAV2, CLUH, EIF2AK2, LY6H, MRNIP, PLEKHA1, HHIPL1, TMEM237, RACGAP1, FMNL2, PINX1, UPRT, ATOH7, GPR22, FMO5, WDR11, SULT1A4, ZFAND2B, MT-ND4, YJEFN3, CMTM5, LGMN, REEP5, MAP3K11, STMN2, RAB39B, ZMYM6, FAM151B, ABHD15, RNF128, INTS6L, DLL3, FBXW9, NUP188, MYO18A, HDGFL1, SYT7, EFR3A, BCO1, KCNH2, ZNF624, POLR1C, PCDHB7, FAM89A, CAPN15, P3H2, DNAJB14, ZBTB10, SMYD1, BRME1, DNAH9, MROH8, IGSF9B, ZFYVE21, AMIGO3, SEC14L1, SEC24C, CNST, ULK4, UNC5C, PRKCQ, SMURF1, TRIM17, CHD4, GGN, GRIP2, UGP2, DDX51, VPS39, RABGAP1L, ASPHD2, RIPOR1, DYNLL1, GFRA1, EDIL3, ZNF195, IMPDH1, ZDHHC11B, UBE2Z, TBCEL, RAB24, MROH1, FAM53A, ARPIN, TMED8, RIMBP2, CHRNB1, ATP1B3, PLD6, C2CD3, ENGASE, RBMS1, MEX3B, SH3BGRL2, KLHL36, XPOT, FAM194C, ACKR1, DLG5, TMLHE, TTF1, PNMA2, UBXN2B, MGLL, DUSP11, PPP4R4, DNAJB11, CDKL1, FGD6, UTP15, UNC45A, FAM91A1, PREX2, CENPS-CORT, ADIPOR1, BEX3, SHANK3, CUL4B, SC5D, GLMN, BAD, SLC29A4, SLCO4C1, ZBTB41, PPID, COL22A1, C17orf67, IRF8, LONRF2, ZNF695, TMEM230, SARNP, SBDS, ARHGEF7, KIT, SYF2, TADA2A, SLC15A4, PCP4L1, FUT1, SORBS1, KPNA4, TECR, ANKRD37, KCNH5, SECISBP2, TECTA, TMEM248, FUNDC2, SAMM50, CALHM1, LRP12, PROKR2, GAD2, MBP, DDX42, KLHL11, NICN1, MBNL2, TMOD2, RPS6KA6, ALMS1, CCDC159, TBC1D9B, TMEM254, LYAR, KCTD11, SLC29A3, FKRP, MED13, TNFSF13B, CHRM2, SCAND3, AMPD3, CERT1, TSPAN33, TEX15, HSD17B4, ATXN7, MIDN, ZNF792, CABLES1, CLOCK, SOAT1, SMYD2, OBSCN, CNKSR2, ARHGEF9, PMF1-BGLAP, ACO2, SPTLC2, EAF2, NOM1, CASP6, SLC25A17, RAD21, NCDN, PSIP1, WWC1, SLC25A23, LTV1, CDC14B, S1PR3, NCBP2, TMEM62, PLEKHG5, TCAF1, GNG10, SLC6A13, TRPM3, ZFAND1, RPSA2, SNRPB, IL10RB, PARP1, SPATC1L, ZNF573, NDUFA9, SERINC1, TLCD5, YWHAH, FAHD2A, FLT4, APBA1, FRMPD4, STARD13, ZNF135, BUD13, DACH2, KARS1, PSEN2, TFDP1, CD82, TOR3A, TNFAIP2, ACOT13, KCTD20, PTEN, CREBRF, RND3, MINK1, UBQLN4, UBQLN1, ANKRD34C, CPSF6, TBC1D16, SLC4A10, BCL2L2-PABPN1, KIAA1191, AMPH, FBXO5, SARAF, ZNF451, MAPK14, CWF19L2, OLR1, CHERP, CYFIP2, OMG, MYH7, MTERF1, PTPRK, GCH1, RGMB, PDS5B, NIN, ATP8B4, TKFC, ANKHD1, EIF4B, TRIT1, INTS9, TRUB2, ZNF430, KIAA1671, CAMLG, RAB22A, ZNF771, NOXA1, LNX2, HSPA1A, AKAP13, THAP3, NTNG2, SLC9A7, LRRC34, RXFP1, PNMA8A, RFX5, MT-ATP8, TNK2, ZFPM2, FBXL16, IMPA1, OLFML2B, BICD1, DDX60L, CHRNA4, SRSF9, KLHDC10, ERCC6, NHSL3, RPA2, FAM163A, RNF115, INSM2, ASAP1, DDX39B, GSTM4, GALNT17, IFIT5, CCDC102B, RBM5, PSAP, CHN2, DLC1, SFT2D1, ANKMY2, ING4, IL17D, GOPC, PRR16, PRELID3A, INSYN1, GOLGA6L9, UAP1, TMEM208, COL6A1, IL1RAPL2, TMEM106A, DPP9, TP53INP1, ANKRD49, NBPF19, ZNF354B, NTN4, SLX1A, LRRC57, VWA2, SH3GL1, SLC10A4, PFKFB3, ABL2, ZFHX3, TTC12, WDHD1, FLG, ANKRD13C, CFAP20, ZNF10, TESK2, RAB9A, RBM19, DCAF12, STKLD1, HYAL1, MT1G, MTF2, MTUS1, PARP2, TM6SF1, QTRT2, THOC6, PCDHGB1, EIF3C, FAM50A, NKAIN1, NAT16, SFRP2, LHX6, SUDS3, NEB, CYP46A1, STAT1, SACK1D, NCAPD2, C16orf46, RGS12, SHMT1, RNF138, SLITRK4, G3BP1, RAB5C, RAB43, NRXN1, NAA20, NLGN4X, NBAS, TSC22D2, SHH, TDRKH, PDE3B, LAMP2, PFDN6, RSPO4, ZNF383, ASMTL, PCNP, TRAPPC12, MOCS2, TMEM121, TRAF5, OXTR, SRF, YTHDC2, ABHD8, KLF4, RTL8A, SEC22B, CRHBP, ADAMTS17, RPL35A, NAT9, PTCH2, MIIP, TOP3B, FRMD5, MEF2C, SLC16A2, SLC38A8, FBRSL1, MPZL1, DDX24, IQSEC2, MARCHF1, LUC7L3, RADX, SH3BP1, USP46, CDKN2AIP, PDGFD, NCAN, CEP152, DNMT3A, TPBG, CHPF2, THBS3, TMEM134, CDKN1B, CARNMT1, FAIM2, FLOT1, CSRNP1, KDM5A, SLC38A3, RALGAPA2, MYO6, SELENOI, SPIN1, CDKN3, PAF1, CLMP, SLC44A1, PHOSPHO1, LYPD5, RICTOR, ATG7, SEL1L, PPAT, LENG8, EPHB3, TPST1, CHST2, KAZN, EPM2AIP1, CBX6, EFHD2, SPMIP5, UCKL1, SLCO2A1, GINS4, GBE1, QARS1, CLEC16A, CNTRL, NDUFB9, CCDC97, NOMO2, XPO7, R3HCC1, PRKD1, GABRB3, LSG1, SLC1A2, XBP1, RBM38, ZNF385D, EEPD1, COL4A3, INTS4, KRCC1, MTG2, ADCY8, IDH1, ZNF827, SESTD1, RECQL5, RIMBP3B, CAMK1, CA14, MIER1, FAM229B, CYP4F11, KDM1A, DMXL1, SH3GL3, MAFB, PGBD5, RASA3, LYPD8, MRPL9, GSPT1, CREB3L1, DUSP23, SRSF11, ATAD3B, EHD2, CPNE5, ANTXR1, EFHC2, SFT2D3, ZNF185, VWC2L, HSPA4, SH3RF1, ZNRF1, ANKRD13D, JPT2, ARHGAP25, CACUL1, AK3, POC1B, ATP2A1, DDX27, UBE2D3, ASTN2, ATG4B, IER2, SCG2, PXDC1, PLEKHM2, ZNF34, TMEM11, CDK10, UBE2J2, APOL1, C1orf115, PCDHGA3, SOWAHA, UFD1, GCKR, PLA2G7, RAB2B, TNIK, SORT1, BMAL1, STX16, ABCA1, RASSF5, MAGI2, MOSPD1, CPED1, GPRC5C, DIABLO, ZNF653, PHF5A, GREB1, BGN, KCTD2, DAP, ZNF888, LIX1L, LURAP1, TOMM70, LHX2, SEMA3F, TMEM41B, KPNA6, ITGA11, GANAB, PABPC1L, TANK, NCAPD3, SGSM3, MKX, MBNL1, DNAJC14, ZFTA, PAPPA, TAF1L, ZBTB7C, PTP4A2, CBFB, LOC102724023, SHOC2, ZNF580, GPR150, ZNF836, TMEM178A, CATSPERZ, ZNF609, WHR1, ACTR5, AKAP11, TMEM184C, GNA15, GNE, SNRPA, ZNF616, OGA, RPRM, PTPMT1, LRRK1, CNN1, RGS5, ST7, ZNF493, DNAJB12, MRPL27, SZRD1, PABPN1, UBE2W, RASSF3, FEM1B, COMMD3, RUFY3, ITIH5, ZFP69B, SPAG4, SNX19, ZNF264, CCDC191, UBQLN2, RAB23, MTNAP1, HCRTR2, HUWE1, PAICS, SLC39A11, NCKIPSD, GALR1, TCF7L1, ACTRT3, CTSS, TIMM44, FKBP5, RTL1, SOX4, HECTD1, FUT8, PCSK1N, LINGO2, IGSF11, NCEH1, RCOR1, GJB6, PITPNM3, COPS2, H2AX, DPYSL2, KIAA2012, UBASH3B, RTCB, NAPB, SLC39A14, BAG1, CHST12, CTU1, NDUFB4, RORA, CNTN4, PCDHAC2, NCBP3, FAM220A, HSPBAP1, MRS2, DNA2, PHKB, INO80E, G3BP2, KCNIP2, ERV3-1, CXXC5, NIPSNAP3B, C6orf62, SEMA5A, WDR97, CBX5, RAB6B, RAB6A, LRRTM1, FGF13, GPR37L1, VSTM2A, DPYD, INTS6, IER5L, B3GALT1, JMJD7-PLA2G4B, MCM2, DTNBP1, CCDC88A, PDK2, NELL2, SCGB2B2, SYT4, NIM1K, ZC3H11A, MFGE8, DDX19A, GXYLT1, NOL4, MED18, KIAA1217, PEDS1, PLPP4, NCAPG2, ABCG8, ANXA7, KCNMB4, FADD, MAN1C1, CYREN, FAM174C, CA3, KMT2B, PPP4R1, ITGA3, IBTK, BRPF3, SCG3, GNAL, CEBPA, CFDP1, ACTR3C, ZNF628, NDEL1, HS3ST2, ARL2, ZNF219, MPP3, NUP50, ARPC5, NET1, PHLDB2, TMEM268, SDK2, CYTH2, MTHFD1, C2orf69, SLC39A7, PCED1B, PWWP4, AKTIP, TGFBR3L, CIP2A, ZNF717, PCDHAC1, ALDH5A1, TNRC18, DZIP1L, EARS2, HSPB8, MCRIP1, AURKAIP1, ALPL, POTEJ, TRABD2A, RAB5B, ARPIN-AP3S2, CHCHD3, OGG1, TRPV6, CSRNP3, POLD1, GLRA3, MAPK1IP1L, GNPDA1, RBM4B, PPFIA3, NNAT, NAA40, KLHDC4, CREM, PGAP2, HSPA4L, ZIK1, ADTRP, TUBGCP6, ORMDL3, CNKSR3, ATAD3C, MITD1, PLEKHA2, SLC2A9, SNRPD3, CFAP52, HYOU1, COL19A1, PUM2, SRPK3, ZNF81, RSPH4A, RPL17-C18orf32, APH1B, ALPK3, POP1, KCNN3, LYSMD4, TSC22D1, TENM2, TSPAN5, ADAM9, USP49, DHX58, RGS14, KIAA1586, SPINDOC, ZFAND6, PDGFB, TBCD, NSF, ZSWIM7, MYRIP, TRIM58, SSC5D, CACNA1E, PHLDA2, ZNF92, ASXL3, MOK, CHST10, DTWD2, ACAP2, WIF1, ZC3H12B, FIGNL1, C14orf132, TUBA1B, POU3F3, ZNF677, SST, CLIC2, PDAP1, GNAQ, SPRYD3, HMGB3, LNPEP, CYP27A1, TXNDC16, RPL19, ENDOG, CNBP, CHRNB3, CEP57, GUCY1A2, ASB7, AZGP1, ARNT2, NAA30, SUPT3H, HHATL, WNK1, KLK7, COX7A2L, ZNF385B, ASRGL1, MPND, ACYP1, PCYOX1, KLF5, CCDC12, MAP10, AQP3, IGFBP4, COL5A3, STAT2, HBA1, GALC, CEPT1, BCL9, DYRK2, ACSS1, FBXL6, ZNF155, RNF6, CAV1, AKR1E2, MTREX, USP9X, GPS2, CCNA1, TTC22, PABPC1L2A, SH3PXD2A, LAMA2, PTCHD4, LRRC8D, CRYZ, ASB2, PURG, TK2, AP5M1, AZIN2, SEC24A, CHAC2, MUC20, SPATA33, DENND11, ATP6V1C2, DAAM2, DDX6, CCNL1, OST4, GARIN1A, RHBDD1, ABCB9, GSTM3, ANKRD18B, SEL1L3, TFRC, DDIT4, HYI, HLA-C, TMEM175, SYNE3, ZNF550, GJC2, NUDT10, MT-ND5, PCDH11X, PDPK1, DYNC1H1, AGMAT, ZNF654, SAMD9, MT-CO1, PNRC1, CHRD, WDR19, PNCK, ADAD2, KY, ZNF841, NDUFA1, NNT, DUSP15, GAL3ST3, PIERCE2, CABLES2, ZNG1A, IL36R, PTPRA, RAB11FIP2, GPD1L, NDUFS3, MYH4, PLCB3, SAXO6, JUNB, PCGF5, MTMR6, ITM2C, ATRAID, SLC9A1, KIAA1958, BCL2L11, PIBF1, PNPLA7, ZNF555, EXOC6B, MAP4K4, MIS18A, THNSL2, SUGP1, ENDOD1, RLIM, CIPC, SPR, NAV3, ZNRD2, ATP5MJ, MTAP, SFSWAP, TCTN2, FANCC, CNTNAP3C, OAS2, KCTD16, ABHD14A, RFK, CCDC85C, USP31, CMBL, NARF, C4orf50, RAPGEFL1, ZNF821, STEAP2, GCC1, SEPTIN3, SIPA1L3, SLC1A4, MT-CYB, TPRKB, GPR146, ZNF431, SYN3, MTHFS, CDH19, PPP1R9A, PHAF1, EXO5, MYH3, ZNF254, GPR156, CELF2, PAQR9, GYS1, HERC2, ZYG11B, NXPH2, CABYR, LRCH4, GFOD1, MARK4, RBM28, APPL1, MYO19, FSD1L, NGFR, CACNB2, SAYSD1, USF2, LMBR1, RPP21, ANKMY1, ATP7B, SLC35B1, FBXO36, TTI2, BANP, EIF4E3, TGFBR1, GSTT2, CPAMD8, USE1, PIGK, DRAM2, SNX7, MED23, ZNF594, SH2D3C, ADORA2A, NAV2, CACNA2D2, USP11, CLMN, ZBTB25, DNAH12, TENM4, ACIN1, HTR1B, CACNG5, KHSRP, ZSCAN18, OGFR, C1orf21, P2RY11, TMEM130, MAPRE2, SIRPA, CAMKV, CCKBR, P3H4, OSGIN2, UTP14A, SRCIN1, CDS2, VPS41, SUSD1, TMEM234, ARIH2, HIVEP1, TSC22D4, PPP1R37, SUPT6H, MOBP, DAPK2, DDX17, BCL11B, FAAP24, SLC16A13, ZNF76, ST8SIA2, NR2C1, PLEKHH1, RPS6KA4, PIP4K2C, CSNK2B, C11orf98, ADGRA2, TNIP1, HSPH1, PAQR6, ARHGDIG, PRRC2B, MTCL3, LCN15, SLC25A16, SNRNP70, ZBTB47, PSMC1, LDLR, VAMP4, H3C1, ACADVL, DDI2, PMPCB, LRRC7, MMS19, BAIAP3, MDC1, ZNF484, CTNNB1, RAB6C, KCNG1, PYURF, PAIP1, PRDM15, CHKA, STOML1, HIP1R, RBKS, OTUD6B, MT-CO2, AKAP17A, ARHGAP19, PPM1E, GRB2, EMG1, SEMA6A, TMEM255B, RAB17, ZNF212, ZNF569, HSP90AB1, CLN3, MAN1B1, AOAH, C10orf143, RASEF, RHOA, SSBP4, MAGI1, PRKAA1, DDB2, FAM168B, TARDBP, PIAS3, CACNA1D, PCMTD1, ARID3C, HLTF, PLEC, TNFSF4, KCNA6, TMEM209, METTL14, LIPH, KIAA1614, OSBPL3, ACE, WSB1, SNTA1, FBXO44, PRDM5, PIP5K1B, FOXP3, CEP126, CCDC85A, KCNJ8, HERC1, PLCB4, PSMD6, GFM1, LDB1, JAG2, PLCG2, CDK5R1, ZMAT2, SIAH1, TMEM108, GAR1, AP3B2, ZC4H2, MTCH1, GNPDA2, ZMYND8, RRP12, TAX1BP3, DNAAF8, REXO4, EFCAB11, PON2, MT-ATP6, SYN1, GALM, NCOA7, FYRD1, FOXO3B, CRY1, RCSD1, BAZ2B, AFAP1, CCDC177, TSHZ2, IGDCC4, IGFN1, ZBTB49, GFER, CEP164, EPS15L1, LDB3, YIF1A, COQ4, ISLR2, ARHGAP17, SNRPF, NEXMIF, HECTD3, RAMP1, BLTP3B, NUDCD2, NBR1, RPL7A, ZNF519, RELN, POU3F4, ARL5A, USP9Y, YLPM1, APOB, HSF2, AP3M1, DCTN5, ZGPAT, GCFC2, POMGNT2, SCN3B, ARK2N, HPCAL1, TACC2, SMCO4, ANKRD42, INTS1, CIC, ALDH3A2, NUTM2A, OVOL2, NFKBID, EPHA3, DNAJC6, MBTPS2, FAAH, RUNDC3B, MEMO1, RIOX2, HEXA, BORCS7, OAS1, CD55, STK17A, GNL2, SERTM1, MAPK6, PILRB, ZNF681, POSTN, ERC2, ABCC3, PRELID2, KDM4C, ZNF629, MTX3, MRPL41, JAKMIP1, RIN1, SLC16A1, EMID1, DNAJA1, PTPRB, SYT14, TMEM63C, EXOSC10, RHOV, ZDHHC23, MEF2D, KCNS3, SAMD14, TTBK2, STX5, OPCML, GRIN1, KCNK3, IQCJ, RPL15, SEMA3A, BTBD3, MYZAP, WSCD2, ITM2B, PCDHGB6, WBP4, PKIB, GLIS3, EXOC2, NRARP, WAC, ARRDC1, FBXO32, ATP13A4, IZUMO4, ARFRP1, IGSF22, KCNG3, RHBDD3, SNX3, ARMCX4, REPS2, NASP, COA4, SALL3, ATG4C, FBXO34, DRD5, PLAAT3, OLFM3, LARP4B, TRNAU1AP, LRRC23, UTP20, PELP1, NDST3, METTL2B, GIGYF2, PLXNB2, ATG13, CDH2, ZFP90, NLGN4Y, RASL11A, MAGED1, CARD11, B3GNT5, RUNDC1, PAQR8, FAM76B, PRRG3, JPH4, DHFR, CUTA, ZNF407, UPF3B, TBPL1, MYH14, SNF8, KCNC4, CALM1, LMO3, SLBP, IGSF10, ERCC5, GPR83, RAB29, PLK4, ZBTB1, TRIM74, DKK2, HNMT, KCNC2, CCDC3, AKAP3, CNOT6, WDTC1, BMPR2, AP2A2, EHBP1L1, FAM20B, ZCRB1, CHRNE, PSME1, PASK, SCN3A, ECM1, ACY1, ST13, PLCH2, RBP4, BACH2, CPNE6, ERAP1, TAP2, ASPSCR1, LRRTM4, TNPO3, PNPLA6, ZNF567, NAXD, HERC3, ARSJ, SMARCA1, TMC3, TAF7, SARDH, TSC22D3, GLS, PLXND1, ALG10, KIF13B, CA5B, GRK3, RINL, MRC2, GOLGA1, LRRC61, TUBE1, CPT1A, FAM163B, ZNF891, GUSB, EVI5L, ZNF154, FLAD1, LOC102724159, PNKP, ZNF578, CDC42EP3, CPLX3, TMEM81, BET1, ADAR, SMO, PCDHB11, RFX3, ENPP6, PHF6, CADM3, GPR161, CES2, GPR162, DNAJB6, E4F1, GDPD5, RAE1, RTN4RL2, DPP8, GRM3, AGAP6, BTN3A1, HNRNPR, PTPRO, NPHP4, CYP2D6, SIX4, ANO4, CREB3L3, NOTCH2NLC, PRICKLE1, PBX4, LRRC10B, RNASEH1, TRIM73, SACS, THRB, ZC3H14, FLYWCH2, FAM133A, SPEG, CDH18, CBY1, MYO18B, EXT1, FGFR3, ACOX1, RPS6KB2, TMSB15B, CCT4, GRPEL2, WDR45B, GOLGA8O, LOXL1, GABRB1, TVP23C-CDRT4, FAN1, BAALC, MIMS2, PRKAG2, CTC1, RASL11B, TULP4, ACVR1B, TRAM1, NRP1, SLC17A5, TMEM240, CCDC6, CCND1, PPM1L, KICS2, C20orf204, POLQ, TFR2, CELSR1, HERC4, FAT2, ANKRD11, DUSP8, TMEM65, LTO1, DDN, PCDHGB3, SKAP2, GRIN2B, TBC1D9, KRT17, MOXD1, SLC11A2, AIF1, RSF1, OR2W3, FAM178B, CDK11B, SULF2, TLK1, SLC24A1, MNAT1, NKD2, WDR36, MLYCD, ZNF800, DYSF, ELFN1, ABHD2, SAP30, PALS2, STAU1, RAD51AP1, SPTAN1, GPSM3, KANSL3, TPCN2, FAM120A, TLE5, BAG4, AIMP2, TMEM184B, RASL10A, SUV39H2, DSCAML1, DENND4A, FSTL1, METTL8, NEGR1, API5, MLEC, NXPH3, DEPDC4, SVIP, AK9, PICALM, AMDHD2, NUP58, CEP162, KATNA1, PCDHGA7, LONRF1, ZBED11, CA13, CLCN6, ENY2, DENND2B, PDE6D, POLDIP3, PIGY, LINS1, NETO1, SYNDIG1L, OSTM1, ZMAT1, PES1, LYST, ADAMTS3, LIG3, LSAMP, TMTC4, GRB10, EPHB2, F7, SORCS2, RCVRN, ZNF804A, COL11A1, LTB4R, ABCC10, FOXRED2, GNPAT, RSBN1, FAT1, MMGT1, TPRG1L, RPS24, DPP7, KCNA5, WBP11, ZNF385A, FILIP1L, SLFN5, TTC6, NQO2, AMZ1, PGRMC1, CYB561, TPMT, MGST2, IL17REL, INTS2, ARVCF, PNPLA2, MT-ND6, SFXN5, ZFP82, SHQ1, PLEKHG2, HIC1, ZDHHC20, SIAH2, DCDC2, UBL3, LRRN4, EIF5B, COL16A1, KCNAB3, PTHLH, FAAP100, TCIM, C8orf48, FSTL5, TMEFF1, FBXW5, FIBCD1, CCDC88B, CSTF2T, ROBO1, L1CAM, STRN4, TPX2, VOPP1, FHIP2B, RBBP7, BCHE, PRRX1, RASD2, MT-ND1, KDM5D, CPLANE2, TAPT1, INPP5F, MDP1, CNOT12, GYG2
Column: 40478_2024_1891_MOESM3_ESM.xlsx-L5_unique_and_div-SYMBOL

Paper: PMC11603868 (part 1 of 2)
